Source: Rummagene, which extracts columns of genes from supplementary tables. Genes are given as human symbols even where the study used another organism, and not in the table's order.

Genes (24): CCPG1, ZNF354C, GDF7, ZDHHC4, PARP3, OR1L6, DNAH17, ANKMY1, ABHD12, XDH, RPS6KB1, AOC2, ZNF461, SEC23IP, TRIM50, ZNF160, SOCS7, NUAK2, DHFR2, CCL3, VSX1, ZNF217, EGFL6, IRAK1
Column: gb-2008-9-3-r59-S3.xls-Table_S13-Gene_Name
Caption: all supplemental tables. Additional data file 2 contains three supplemental figures. Additional data file **3**  Additional data file 3Supplemental tables  Click here for file

Genes (12): CCPG1, ZNF461, SOCS7, ZNF160, TRIM50, VSX1, AOC2, ABHD12, SEC23IP, ZNF217, PARP3, DNAH17
Column: gb-2008-9-3-r59-S3.xls-Table_S15-Gene_Name
Caption: all supplemental tables. Additional data file 2 contains three supplemental figures. Additional data file **3**  Additional data file 3Supplemental tables  Click here for file

Paper: PMC2397511
